Source: Rummagene, which extracts columns of genes from supplementary tables. Genes are given as human symbols even where the study used another organism, and not in the table's order.

Genes (356): ABL1, ACE2, ACP5, ADAM8, ADAMTS13, ADAMTS15, ADM, AGER, AGRP, ALCAM, AMBP, ANGPT1, ANPEP, ANXA1, AREG, ARNT, AXL, BACH1, BIRC2, BMP6, BOC, BTN3A2, CA5A, CA9, CASP3, CBLIF, CCL11, CCL15, CCL16, CCL17, CCL2, CCL22, CCL24, CCL3, CCN1, CCN4, CD160, CD163, CD207, CD27, CD28, CD4, CD40LG, CD48, CD70, CD83, CD84, CD93, CDH5, CDKN1A, CDSN, CEACAM1, CEACAM5, CEACAM8, CHI3L1, CHIT1, CKAP4, CLEC4A, CLEC4C, CLEC4D, CLEC4G, CLEC6A, CLEC7A, CNTN1, CNTNAP2, COL1A1, CPA1, CPB1, CPE, CRNN, CTRC, CTSD, CTSL, CTSV, CTSZ, CXADR, CXCL1, CXCL12, CXCL13, CXCL16, CXCL17, DAPP1, DCBLD2, DCN, DCTN1, DECR1, DFFA, DGKZ, DKK1, DLK1, DLL1, DPP10, EDAR, EGF, EGFR, EGLN1, EIF4G1, EIF5A, EPCAM, EPHA2, EPHB4, ERBB2, ERBB3, ERBB4, ESM1, F11R, F2R, F3, FABP2, FABP4, FABP6, FADD, FAM3B, FAS, FASLG, FCGR2B, FCRL3, FCRL6, FCRLB, FGF2, FGF21, FGF23, FGFBP1, FLT4, FOLR1, FOLR3, FST, FURIN, FXYD5, GALNT3, GDF15, GDF2, GH1, GLB1, GLO1, GPC1, GPNMB, GRN, GZMB, GZMH, HAO1, HAVCR1, HBEGF, HCLS1, HEXIM1, HGF, HMOX1, HNMT, HSD11B1, HSPB1, HSPG2, ICA1, ICAM2, ICOSLG, IDUA, IFNGR1, IFNLR1, IGF1R, IGFBP1, IGFBP2, IGFBP7, IKBKG, IL10, IL12RB1, IL16, IL17D, IL17RA, IL18, IL18BP, IL1R1, IL1R2, IL1RN, IL27, IL2RA, IL33R, IL36R, IL4R, IL5, IL6, IL6R, IRAK1, IRAK4, IRF9, ITGA11, ITGA6, ITGAV, ITGB1BP2, ITGB2, ITGB5, ITGB6, ITM2A, JUN, KDR, KITLG, KLK11, KLK13, KLK14, KLK8, KLRD1, KPNA1, KRT19, LAG3, LAMP3, LDLR, LEP, LGALS1, LGALS3, LGALS4, LGALS9, LILRB4, LPL, LTBR, LY75, LY9, LYN, LYPD3, MARCO, MASP1, MB, MDK, MEPE, MERTK, METAP2, MGMT, MIA, MICA, MILR1, MMP12, MMP2, MMP3, MMP7, MMP9, MPO, MSLN, MUC16, NCR1, NECTIN4, NF2, NFATC3, NOTCH3, NPPA, NPPB, NT5E, NTF4, OLR1, OSCAR, PADI2, PAPPA, PARP1, PCSK9, PDCD1LG2, PDGFA, PDGFB, PECAM1, PGF, PGLYRP1, PIGR, PIK3AP1, PLAT, PLAU, PLAUR, PLXNA4, PODXL, PON3, PPP1R9B, PPY, PRDX1, PRDX3, PRDX5, PRELP, PRKCQ, PRSS27, PRSS8, PSIP1, PTH1R, PTX3, RARRES2, REN, RET, RETN, RIGI, RSPO3, S100A11, S100A4, SCAMP3, SCGB3A2, SDC1, SELE, SELP, SELPLG, SERPINA12, SERPINE1, SEZ6L, SH2B3, SH2D1A, SIRPA, SIT1, SLAMF7, SMAD5, SOD2, SORT1, SPARC, SPON1, SPON2, SPP1, SPRY2, SRC, SRPK2, STC1, STK4, TANK, TCL1A, TEK, TFF3, TFPI, TFPI2, TFRC, TGFA, TGFBR2, TGM2, THBD, THBS2, THPO, TIMP4, TLR3, TNFRSF10A, TNFRSF10B, TNFRSF10C, TNFRSF11A, TNFRSF11B, TNFRSF13B, TNFRSF14, TNFRSF19, TNFRSF1B, TNFRSF4, TNFRSF6B, TNFSF10, TNFSF13, TNFSF13B, TPSAB1, TRAF2, TREM1, TREML2, TRIM21, TRIM5, TXLNA, VEGFA, VEGFD, VIM, VSIG2, VWF, WFDC2, WIF1, XCL1, XPNPEP2, ZBTB16
Column: EJHF-24-192-s002.xlsx-Sheet_1_biomarkers-Unnamed_1
Caption: full list of over‐represented pathways per syndrome can be found in online supplementary Appendix **S2**  Appendix S2. Supporting Information  Click here for additional data file

Genes (171): ABL1, ADAM8, ADAMTS15, ADM, AGER, AGRP, ANGPT1, AREG, AXL, BMP6, BTN3A2, CA5A, CA9, CCL15, CCL16, CCL3, CCN4, CD160, CD163, CD27, CD4, CD48, CD70, CD83, CD93, CDSN, CEACAM8, CHI3L1, CKAP4, CLEC4D, CLEC4G, CLEC6A, CLEC7A, COL1A1, CPA1, CPB1, CTSL, CTSV, CTSZ, CXADR, CXCL13, CXCL16, CXCL17, DCN, DLK1, DLL1, EGF, EPHA2, EPHB4, ESM1, F2R, F3, FABP4, FABP6, FAM3B, FAS, FCGR2B, FCRLB, FGF21, FGF23, FOLR1, GDF15, GH1, GLB1, GPC1, GRN, GZMB, HAO1, HAVCR1, HGF, HNMT, HSPG2, ICAM2, IFNGR1, IGF1R, IGFBP1, IGFBP2, IGFBP7, IL10, IL12RB1, IL16, IL18BP, IL1R1, IL1RN, IL27, IL2RA, IL33R, IL4R, IL6, ITGA6, ITM2A, KLK11, KLK8, KLRD1, KRT19, LAG3, LAMP3, LDLR, LGALS4, LGALS9, LILRB4, LTBR, MB, MDK, MEPE, MILR1, MMP12, MMP3, MMP7, MSLN, MUC16, NCR1, NECTIN4, NF2, NPPA, NPPB, PDCD1LG2, PDGFA, PDGFB, PGF, PGLYRP1, PIK3AP1, PLAUR, PLXNA4, PON3, PPY, PRELP, PSIP1, PTX3, RARRES2, REN, RETN, RSPO3, SCGB3A2, SDC1, SIRPA, SLAMF7, SPON1, SPP1, STC1, TCL1A, TFF3, TFPI2, TFRC, TGFA, TGFBR2, TGM2, THBD, TIMP4, TNFRSF10A, TNFRSF10B, TNFRSF10C, TNFRSF11A, TNFRSF11B, TNFRSF13B, TNFRSF14, TNFRSF19, TNFRSF1B, TNFRSF4, TNFRSF6B, TNFSF13, TNFSF13B, TREM1, TREML2, VEGFA, VIM, VSIG2, WFDC2, WIF1, XCL1, XPNPEP2
Column: EJHF-24-192-s002.xlsx-Sheet2_list_of_DE_biomarkers-CRAIDS
Caption: full list of over‐represented pathways per syndrome can be found in online supplementary Appendix **S2**  Appendix S2. Supporting Information  Click here for additional data file

Genes (32): ANGPT1, CD40LG, CDKN1A, DAPP1, DKK1, EDAR, EGF, FADD, GLB1, GLO1, GZMB, HBEGF, HCLS1, ICA1, IRAK1, IRAK4, ITGA6, LYN, METAP2, MMP9, NF2, PDGFA, PDGFB, PIK3AP1, PLXNA4, PPP1R9B, PRDX1, PRDX5, S100A4, SH2B3, TGM2, TRIM21
Column: EJHF-24-192-s002.xlsx-Sheet2_list_of_DE_biomarkers-Anemia_alone
Caption: full list of over‐represented pathways per syndrome can be found in online supplementary Appendix **S2**  Appendix S2. Supporting Information  Click here for additional data file

Genes (94): ADAMTS15, ADM, AGER, AXL, BTN3A2, CCL15, CCL16, CCN4, CD160, CD27, CD4, CD83, CD93, CDSN, CEACAM8, CHI3L1, CHIT1, CKAP4, CLEC4D, CLEC7A, CPA1, CPB1, CTSZ, CXADR, CXCL13, CXCL16, DLK1, DLL1, EPHA2, EPHB4, FABP4, FAM3B, FGF21, FGF23, FOLR1, GDF15, HAVCR1, HSPG2, IFNGR1, IGFBP1, IGFBP2, IGFBP7, IL18BP, IL1RN, IL2RA, IL4R, IL6, ITM2A, KLK11, KRT19, LAMP3, LGALS4, LILRB4, LTBR, MB, MDK, MEPE, MMP12, MMP3, MMP7, NCR1, NECTIN4, NPPA, PGF, PGLYRP1, PLAUR, PPY, RETN, RSPO3, SCGB3A2, SDC1, SIRPA, SPP1, TFF3, TFPI2, TGFA, TGFBR2, TIMP4, TNFRSF10A, TNFRSF10B, TNFRSF11A, TNFRSF11B, TNFRSF13B, TNFRSF14, TNFRSF19, TNFRSF1B, TNFRSF4, TNFRSF6B, TREM1, TREML2, VEGFA, VIM, VSIG2, WFDC2
Column: EJHF-24-192-s002.xlsx-Sheet2_list_of_DE_biomarkers-CKD_alone
Caption: full list of over‐represented pathways per syndrome can be found in online supplementary Appendix **S2**  Appendix S2. Supporting Information  Click here for additional data file

Genes (33): ADM, ANGPT1, BMP6, CA9, CASP3, CCL17, CD40LG, DECR1, EGF, ESM1, FGF23, GDF15, GH1, HGF, IGFBP2, IL33R, IL6, ITGA6, LDLR, MDK, MUC16, NPPA, NPPB, PDGFA, PDGFB, PLXNA4, PON3, PPP1R9B, PPY, PTX3, SPP1, TFPI2, TFRC
Column: EJHF-24-192-s002.xlsx-Sheet2_list_of_DE_biomarkers-ID_alone
Caption: full list of over‐represented pathways per syndrome can be found in online supplementary Appendix **S2**  Appendix S2. Supporting Information  Click here for additional data file

Genes (154): ACE2, ADAM8, ADAMTS15, ADM, AGER, AGRP, ANGPT1, AREG, AXL, BTN3A2, CA5A, CA9, CCL15, CCL16, CCL2, CCL3, CCN4, CD160, CD207, CD27, CD4, CD83, CD93, CDSN, CEACAM8, CHI3L1, CKAP4, CLEC4D, CLEC6A, CLEC7A, CNTNAP2, COL1A1, CPA1, CPB1, CTSL, CTSV, CTSZ, CXADR, CXCL13, CXCL16, CXCL17, DCN, DLK1, DLL1, EGF, EPHA2, EPHB4, ESM1, F2R, F3, FABP4, FABP6, FADD, FAM3B, FAS, FCRLB, FGF21, FGF23, FOLR1, GDF15, GLB1, GPC1, GRN, HAVCR1, HNMT, HSPG2, IFNGR1, IGF1R, IGFBP1, IGFBP2, IGFBP7, IL12RB1, IL16, IL18BP, IL1R1, IL2RA, IL33R, IL4R, IL6, ITGA6, ITM2A, KLK11, KLK8, KRT19, LAG3, LAMP3, LGALS4, LGALS9, LILRB4, LTBR, MB, MDK, MEPE, MILR1, MMP12, MMP3, MMP7, MMP9, MSLN, MUC16, NCR1, NECTIN4, NF2, NPPA, NPPB, PDCD1LG2, PDGFA, PDGFB, PGF, PGLYRP1, PIK3AP1, PLAUR, PLXNA4, PPY, PRDX1, PRELP, PRSS27, PTX3, REN, RETN, RSPO3, S100A4, SCGB3A2, SDC1, SIRPA, SLAMF7, SPON1, SPP1, TCL1A, TFF3, TFPI2, TGFA, TGFBR2, TGM2, THBD, TIMP4, TNFRSF10A, TNFRSF10B, TNFRSF11A, TNFRSF11B, TNFRSF13B, TNFRSF14, TNFRSF19, TNFRSF1B, TNFRSF4, TNFRSF6B, TNFSF13, TREM1, TREML2, VEGFA, VIM, VSIG2, WFDC2, XCL1
Column: EJHF-24-192-s002.xlsx-Sheet2_list_of_DE_biomarkers-CRAS
Caption: full list of over‐represented pathways per syndrome can be found in online supplementary Appendix **S2**  Appendix S2. Supporting Information  Click here for additional data file

Genes (77): ACP5, ADM, AGRP, ANGPT1, AREG, BMP6, CBLIF, CCL17, CCN4, CHI3L1, CKAP4, CLEC4A, CTSL, CTSV, CXCL13, DKK1, EDAR, EGF, EPCAM, FABP2, FCGR2B, FCRLB, FGF21, FGF23, GDF15, GH1, GLB1, GLO1, GZMB, HBEGF, HGF, IGFBP2, IL27, IL2RA, IL33R, IL4R, IL6, ITGA11, ITGA6, ITGB2, KITLG, LDLR, LEP, LILRB4, MDK, MMP9, MUC16, NPPA, NPPB, PARP1, PDGFA, PDGFB, PIK3AP1, PLAT, PON3, PPP1R9B, PPY, PRDX1, PTX3, RIGI, RSPO3, S100A4, SDC1, SELP, SERPINA12, SPP1, TCL1A, TFF3, TFPI2, TFRC, TGM2, TNFRSF10B, TNFRSF1B, TNFRSF6B, TNFSF10, TNFSF13B, WFDC2
Column: EJHF-24-192-s002.xlsx-Sheet2_list_of_DE_biomarkers-IDA
Caption: full list of over‐represented pathways per syndrome can be found in online supplementary Appendix **S2**  Appendix S2. Supporting Information  Click here for additional data file

Genes (131): ADAMTS15, ADM, AGER, AGRP, ANGPT1, AREG, AXL, BMP6, BTN3A2, CA5A, CA9, CCL15, CCL16, CCL17, CCL3, CCN4, CD160, CD27, CD4, CD40LG, CD93, CDSN, CEACAM8, CHI3L1, CKAP4, CLEC4D, CLEC6A, CLEC7A, COL1A1, CPA1, CPB1, CTSL, CXADR, CXCL13, CXCL16, CXCL17, DLK1, DLL1, EGF, EPHA2, EPHB4, ESM1, F2R, FABP4, FAM3B, FCGR2B, FCRLB, FGF21, FGF23, FOLR1, FST, GDF15, GH1, HAVCR1, HGF, HNMT, HSPG2, IFNGR1, IGF1R, IGFBP1, IGFBP2, IGFBP7, IL18BP, IL1R1, IL27, IL2RA, IL33R, IL4R, IL6, ITGA6, ITM2A, KLK11, KRT19, LAMP3, LGALS9, LILRB4, LTBR, MB, MDK, MEPE, MILR1, MMP3, MSLN, MUC16, NCR1, NECTIN4, NOTCH3, NPPA, NPPB, NT5E, PDCD1LG2, PDGFB, PGF, PGLYRP1, PLAUR, PON3, PPY, PSIP1, PTX3, RETN, RSPO3, SCGB3A2, SDC1, SIRPA, SPON1, SPP1, TFF3, TFPI2, TFRC, TGFA, TGFBR2, TIMP4, TNFRSF10A, TNFRSF10B, TNFRSF11A, TNFRSF11B, TNFRSF13B, TNFRSF14, TNFRSF19, TNFRSF1B, TNFRSF4, TNFRSF6B, TNFSF13, TNFSF13B, TREM1, VEGFA, VIM, VSIG2, WFDC2, WIF1, XCL1
Column: EJHF-24-192-s002.xlsx-Sheet2_list_of_DE_biomarkers-CRIDS
Caption: full list of over‐represented pathways per syndrome can be found in online supplementary Appendix **S2**  Appendix S2. Supporting Information  Click here for additional data file

Genes (364): ABL1, ACE2, ACP5, ADAM8, ADAMTS13, ADAMTS15, ADM, AGER, AGRP, ALCAM, AMBP, ANGPT1, ANPEP, ANXA1, AREG, ARNT, AXL, AZU1, BACH1, BIRC2, BLMH, BMP6, BOC, BTN3A2, CA5A, CA9, CASP3, CBLIF, CCL11, CCL15, CCL16, CCL17, CCL2, CCL22, CCL24, CCL3, CCN1, CCN4, CD160, CD163, CD207, CD27, CD28, CD4, CD40LG, CD48, CD70, CD83, CD84, CD93, CDH5, CDKN1A, CDSN, CEACAM1, CEACAM5, CEACAM8, CHI3L1, CHIT1, CKAP4, CLEC4A, CLEC4C, CLEC4D, CLEC4G, CLEC6A, CLEC7A, CNTN1, CNTNAP2, COL1A1, CPA1, CPB1, CPE, CRNN, CSTB, CTRC, CTSD, CTSL, CTSV, CTSZ, CXADR, CXCL1, CXCL12, CXCL13, CXCL16, CXCL17, DAPP1, DCBLD2, DCN, DCTN1, DECR1, DFFA, DGKZ, DKK1, DLK1, DLL1, DPP10, EDAR, EGF, EGFR, EGLN1, EIF4G1, EIF5A, EPCAM, EPHA2, EPHB4, ERBB2, ERBB3, ERBB4, ESM1, F11R, F2R, F3, FABP2, FABP4, FABP6, FADD, FAM3B, FAS, FASLG, FCGR2B, FCRL3, FCRL6, FCRLB, FGF2, FGF21, FGF23, FGFBP1, FLT4, FOLR1, FOLR3, FST, FURIN, FXYD5, GALNT3, GDF15, GDF2, GH1, GLB1, GLO1, GPC1, GPNMB, GRN, GZMB, GZMH, HAO1, HAVCR1, HBEGF, HCLS1, HEXIM1, HGF, HMOX1, HNMT, HSD11B1, HSPB1, HSPG2, ICA1, ICAM2, ICOSLG, IDUA, IFNGR1, IFNLR1, IGF1R, IGFBP1, IGFBP2, IGFBP7, IKBKG, IL10, IL12RB1, IL16, IL17D, IL17RA, IL18, IL18BP, IL1R1, IL1R2, IL1RN, IL27, IL2RA, IL33R, IL36R, IL4R, IL5, IL6, IL6R, IRAK1, IRAK4, IRF9, ITGA11, ITGA6, ITGAV, ITGB1BP2, ITGB2, ITGB5, ITGB6, ITM2A, JUN, KDR, KITLG, KLK11, KLK13, KLK14, KLK6, KLK8, KLRD1, KPNA1, KRT19, LAG3, LAMP3, LDLR, LEP, LGALS1, LGALS3, LGALS4, LGALS9, LILRB4, LPL, LTBR, LY75, LY9, LYN, LYPD3, MARCO, MASP1, MB, MDK, MEPE, MERTK, METAP2, MGMT, MIA, MICA, MILR1, MMP12, MMP2, MMP3, MMP7, MMP9, MPO, MSLN, MUC16, NCR1, NECTIN4, NF2, NFATC3, NOTCH3, NPPA, NPPB, NT5E, NTF4, OLR1, OSCAR, PADI2, PAPPA, PARP1, PCSK9, PDCD1LG2, PDGFA, PDGFB, PECAM1, PGF, PGLYRP1, PI3, PIGR, PIK3AP1, PLAT, PLAU, PLAUR, PLXNA4, PODXL, PON3, PPP1R9B, PPY, PRDX1, PRDX3, PRDX5, PRELP, PRKCQ, PRSS27, PRSS8, PRTN3, PSIP1, PTH1R, PTX3, RARRES2, REN, RET, RETN, RIGI, RSPO3, S100A11, S100A4, SCAMP3, SCGB3A2, SDC1, SELE, SELP, SELPLG, SERPINA12, SERPINE1, SEZ6L, SFTPD, SH2B3, SH2D1A, SIRPA, SIT1, SLAMF7, SMAD5, SOD2, SORT1, SPARC, SPON1, SPON2, SPP1, SPRY2, SRC, SRPK2, STC1, STK4, TANK, TCL1A, TEK, TFF3, TFPI, TFPI2, TFRC, TGFA, TGFBR2, TGM2, THBD, THBS2, THPO, TIMP4, TLR3, TNFRSF10A, TNFRSF10B, TNFRSF10C, TNFRSF11A, TNFRSF11B, TNFRSF13B, TNFRSF14, TNFRSF19, TNFRSF1A, TNFRSF1B, TNFRSF4, TNFRSF6B, TNFSF10, TNFSF13, TNFSF13B, TPSAB1, TRAF2, TREM1, TREML2, TRIM21, TRIM5, TXLNA, VEGFA, VEGFD, VIM, VSIG2, VWF, WFDC2, WIF1, XCL1, XPNPEP2, ZBTB16
Column: EJHF-24-192-s001.docx-1-Gene_Symbol
Caption: presence/absence of ID, CKD and/or anaemia. Definitions of these syndromes are summarized in Table **S1**  Appendix S1. Supporting Information  Click here for additional data file

Paper: PMC9300100
